Paper: PMC12626809
Source: Rummagene, which extracts columns of genes from supplementary tables. Genes are given as human symbols even where the study used another organism, and not in the table's order.

Column: SupplementaryFile1.docx-2-Gene; SupplementaryFile1.docx-3-Gene
Genes (8): ACTA2, ACTB, B3GNT3, CHST4, DCN, GPC3, SOX9, VCAN
